Paper: PMC12813177
Source: Rummagene, which extracts columns of genes from supplementary tables. Genes are given as human symbols even where the study used another organism, and not in the table's order.

Column: mmc1.docx-0-Genes
Genes (30): CXCL10, PECAM1, CXCL13, CALB1, VCAM1, CCL11, STMN1, MAP2, CCL2, CCL3, DCX, CXCL5, CXCL2, CXCL14, CXCL17, CCL4, GAD2, CXCL1, CXCL3, HTR3A, CXCL9, CCL5, CCL8, CXCL16, SOX10, TRAF6, CXCL12, CHAT, MNX1, CCL7
